Paper: PMC13812069 (part 1 of 8)
Source: Rummagene, which extracts columns of genes from supplementary tables. Genes are given as human symbols even where the study used another organism, and not in the table's order.

Column: 41467_2026_77781_MOESM3_ESM.xlsx-TreeShrew-Unnamed_1
Genes (1331): MYH7B, FBN1, FRK, ATP8B4, LYPD5, MUC15, LRRK1, TNFSF4, EGR2, AFF2, PLA2G5, TTC22, RAD51AP2, CNGA4, PSME3, DYSF, NPR3, ITGB8, NHS, VCAM1, GRHL3, CTIF, CCDC177, CCDC38, GIPR, ADAMTS2, STAC, SARM1, HPN, ASPA, FAM241B, OLFM2, ANKRD33, ERGIC1, HID1, CCDC80, TKTL1, ANTXR1, TMEM278, KLHL13, ELOVL7, ARG1, CABLES1, GREM2, CYP17A1, ARHGAP23, PEF1, FDXACB1, VGLL1, NTHL1, SLC46A1, FRMD6, CAMKK2, GAA, CCND1, KRT86, EYA2, PRDM1, SUMO2, POGLUT1, PHOSPHO1, LAMA2, COL1A1, FEZ1, FCAR, ZGPAT, P2RX4, PTK7, CAMK2A, HNF4A, ABLIM1, NUP62, SLC46A2, CKMT2, COL8A1, ZNF536, LRP1, PSD, RAB11FIP2, NUDT13, HEXB, PALMD, PI16, ABHD8, CLEC10A, SDHAF1, CHTF18, MMP14, CAPSL, GPAT2, HTRA1, TIMD4, CSTB, ABHD12B, MRO, PROX1, SLC22A13, GRIN3A, MCTP1, RELL1, RCC1, FZD2, TTLL2, JDP2, TP53INP1, SYT13, RHOJ, C19orf38, TMEM164, KLF11, GRAMD2B, TYROBP, MAP3K9, PKDCC, BZW2, ACOT11, CAMKV, NKAP, USP36, KLHL17, MTURN, PTPN3, GATA6, RFX6, WFIKKN2, TNFSF15, DDX60, GJB4, TPH2, IQSEC3, CYP26B1, SNAP25, USP31, TACC1, WWC3, ADNP, PLXND1, IGFBP2, P2RX2, SP140, CNKSR2, HTR7, TBC1D8B, C1QA, ITGBL1, TBC1D30, CLEC2B, ALDH7A1, LRRK2, ARMCX3, ATP12A, LRRC7, ANKRD40, PPCDC, SCML2, TFEC, SLC9A6, SERPINE1, CD86, BACH2, TENT5B, PCNP, ULK1, DDX24, ATP8A1, SLC6A12, ZMYND8, ARPIN, SERPING1, ARMC10, MTNR1B, ZNF584, MTCL1, MMP2, DSCAML1, GFRA1, DISP3, HDAC5, ABHD3, MMP23B, HRH2, GAP43, AWAT1, ST6GALNAC6, AARS2, TRIM29, DACH2, CPN2, HTATSF1, SH3BGRL2, GAB2, DTX1, SPHK2, CIP2A, SLC27A1, TRIM25, PPFIA4, HMGN3, GDNF, CYP19A1, TMEM117, HTRA3, MALT1, ZCCHC9, DNER, CLMP, CSF1R, ARX, LONP1, KIF21B, TRPV5, APCDD1, VTCN1, CDHR1, IL1R1, LIMK1, BCKDK, ZDHHC18, TIAM1, GRIA3, PRR5, MTCL2, MROH5, OSBPL3, DRC11L, CTSC, BMP8A, LRTM2, ZNF280C, SEMA3E, ARHGAP18, MAN1A1, MET, TOMM40, GHDC, CGREF1, SLC46A3, SPRED3, VCAN, CDKN1A, CXCL17, SH3D19, CHRDL1, IL12A, SYBU, TERT, RNASE4, DDR2, ADCK5, KIAA1549, TSPAN4, SMAD6, ITPRID2, KCNK18, SEC22B, TIMELESS, ST18, AEBP1, LYAR, RBFOX3, SLC15A1, UNC93A, GCA, WDR72, ATP5MC1, AGTR1, EPHA5, CYP1B1, CCDC184, ACSBG2, SUPT16H, LMO1, MSN, ALPK1, FYB2, ARAP3, CTSO, ZMYND15, COL6A1, KCNMB2, MPPED2, ELN, FYB1, SRPX, OSR2, SELENBP1, FYN, ABHD17C, FAM81A, ITGAL, BID, GPR183, CDH7, PDXK, MATN4, UTS2, PRAME, PODXL, NR4A2, DEPDC1B, NPL, TMEM37, TMPRSS15, RASGRP3, ERBB4, GALNT12, C8B, GJC1, SPATA2L, PLEKHO2, SLC9A7, CD99, HDAC7, SCN8A, SLC41A3, LRRC20, NDUFB8, AHR, COL4A6, ENG, ZMAT1, ITFG2, GRIA2, ALDOB, ASB10, COL3A1, OLFM3, PAG1, PTPRE, IRGQ, PSMB8, IRAK3, MMD2, POPDC3, KCNH6, HHEX, UPK2, DTX4, VIM, NACC2, PLA2G4A, NXF3, C5AR1, CCNJL, MPZL2, AQP9, ZNF483, NFKBIA, KANK1, ST3GAL6, USP26, SYT6, SLC26A4, SLC9A5, PLXDC1, PRDM6, PREX2, SCTR, CAVIN2, SMOX, SLC26A11, SIGMAR1, ABHD11, VIT, SEC14L4, WIPF3, ATP1B4, DYNC1I1, KLF17, SCN10A, ERG, ATOSB, PDPN, ECE1, THSD8, HMCN2, PLOD1, WNT3A, TUBB4A, LIMD2, COL6A2, B3GAT2, SEMA3G, RWDD3, GTF2IRD1, ZMYM3, ZFP36L1, STC1, BAHCC1, NRK, HNF4G, CBX4, ARID1B, CPXM1, LIPG, CD82, SHC3, SPATA31D3, SLCO2B1, CDCA7L, TSC22D3, CAPN14, BBOX1, CACNG3, TBC1D2B, GNA12, DCST2, BACE1, EFNB1, TMT1A, TMEM44, TBC1D4, GNG2, CD36, SLC36A1, CRHR2, SHFL, MMP28, ZBTB16, MYPN, UBQLN2, FARP1, TRIM71, PCLO, SLAIN1, IKBKE, MN1, SHKBP1, MYO7A, F11, CHD8, SLC36A2, CSF2RB, PABPC5, ARSF, GAS2, MDFIC2, INKA2, AK4, FOXO3, CAPN6, NRGN, PTK2B, RAB24, NDN, NT5E, FOLH1, FUT9, PPM1H, RUNX1, GABRR3, ZNF574, IL17B, WNT2, YEATS2, HSPG2, MPND, STOM, TEX13A, HPGD, NCLN, BEND4, GK, BPIFB1, KCNA6, CD300LF, FOXP1, GLS2, ADCY8, LAMB4, CACNA1B, SGCG, VAV3, TENM1, TOR3A, NRP2, ARSG, RHOXF1, IGSF21, IGSF1, ADAMTS10, OR2M2, PLA2G15, NUP37, SEPTIN6, LBH, DCUN1D3, PTPRF, FADS6, B4GALNT2, ERICH6B, PID1, IGFBP6, DLX4, SLCO5A1, ALCAM, PLCD3, ALDH1L1, POFUT3, SLC12A7, INSR, DNMBP, GMCL2, CD163, DLG3, KLF6, NAT10, AHNAK, GAN, RAC2, KLB, VRTN, PTPRU, B3GNT5, LFNG, PDZRN3, ATXN1, BAIAP2, ANGPT4, NCAM2, ERICH6, ARHGAP8, PYGB, INSYN1, CYRIA, RASSF2, MICA, CPE, PGM2L1, SAMD12, COL6A3, PROKR1, SERPINE2, GPC4, CDK5R1, MX2, KIAA1755, GABRA6, OR2T29, AJAP1, SLCO1A2, FCGRT, TRAF7, SHROOM3, BMPR1B, FBLN2, CGAS, HSD17B3, TMEM239, TRIB2, DDIT4, CD46, TCF4, POLA2, HOXD11, PCDH11X, TNC, TRIM9, ARHGAP25, PNPLA3, TMCO4, RP9, LIN28A, C1RL, RNF128, PTH2R, CYP2J2, HEYL, PHACTR2, SLC25A29, ZBTB39, FABP6, TMEM245, SNX18, SLC19A3, OPHN1, STAT5B, ZBTB46, GMIP, COL9A1, ZC3HAV1, LYSMD1, SLC68A1, PYGL, MRPL22, ADAM22, ACSBG1, TYK2, SGPP2, SERPINH1, C1QB, SLC2A12, EPB41L4A, SHROOM1, SPINDOC, GLUD1, WFDC1, CYYR1, KCTD21, MUC17, TFAP2D, VDAC1, PEX5L, GZMA, ERCC6, PGAP1, PROSER2, CIDEA, COL25A1, LAMA5, MRC1, PDE8B, P3H4, KCNK10, KCNG1, CTPS1, BCAR3, ZYG11A, LPAR3, HHIPL1, VAV2, KIF1A, ARAP2, P2RX3, KCNB2, GRK5, TMEM200C, SNTN, CACNA1S, GLRB, CDH2, PGAP3, ITPRIPL1, NCEH1, SPSB4, USP53, REN, TMEM200A, PGBD5, MROH2A, SLC13A4, MGP, MRFAP1, FAM167A, M1AP, NOC3L, TRIML1, LAMC1, FANCB, CYGB, SLC17A1, GDPD5, NPAS4, C8A, SIAH2, RPS6KA6, LIMS2, OGFRL1, ARMC6, TIGAR, TRIP10, METTL24, ABCC4, FOXJ2, IRS1, CCBE1, TAT, HTR3C, RND3, TBX2, FFAR4, PNPLA1, CAPN5, C1QTNF1, TGFBR3, OSBPL5, GFPT2, NFIL3, POLE, FAAP20, TRAF2, RAB3C, CDH10, TPD52L1, TRPC5, ACSL4, HLA-DRB5, CASTOR2, HS3ST3A1, PARP12, BRI3BP, OR51A4, ADGRF1, ERP27, BMP1, AKR1D1, HSPA12A, ISOC1, EGFR, ZNF697, RGS21, REEP1, FGF20, OBSL1, ZNF384, P3H1, ST8SIA4, FAM228A, MSRB3, SLC22A15, INPP5D, DPEP1, IGFBP4, EI24, DNAJC22, F3, EEIG1, SYNE2, DUSP22, FAT1, NUP210, RGS8, PLCD1, TMEM272, YDJC, ADAMTS5, BEST1, SHF, NCDN, ODAD1, FDXR, IGF2BP1, MCC, ARID5B, TMEM225, LACTBL1, TTLL12, TMPRSS2, CENPS, STK32B, PIEZO2, PRAG1, MAN1C1, CARTPT, PUS7, COL1A2, ASS1, ESPNL, CA14, AADACL3, TAB3, DIO1, RHAG, CAMK2N1, UGCG, OTOGL, MCF2L, GRIK2, MERTK, DEFB123, FAM234B, TNK2, BMF, CSNK1E, SLC9A2, TNFRSF14, PLXNC1, MAML2, MPDZ, SERPINB4, MBNL3, CPLX2, INSL5, NOP56, NAV2, TMEM158, DCX, TACR1, CDH16, CEBPD, PLA2R1, KLHL22, SLC38A11, HIPK2, TSPAN11, TATDN1, HEG1, PTDSS1, DUSP5, LLGL1, PANK4, TNFAIP8, PXMP4, FREM1, KLF2, S100A6, TFPI2, HS3ST6, CLEC12A, RHOB, AOX1, RCN1, ADAMTSL4, LAPTM5, WNT5A, NOX4, MYRF, CHRNA3, GLI3, CYP4B1, ANXA9, MAMLD1, PIP4K2A, GRAP2, PDLIM5, OMD, SIGLEC10, GLP1R, MCM2, GDF10, RALGDS, LRIG3, WASF3, C7, PCSK6, PDGFRA, LGR6, DTNA, CLIC5, FASTKD5, EYA1, SCRT1, TMEM182, ANKRD29, RBM41, ZNF135, ZIK1, RND1, MYOZ3, SEMA3C, PRR5L, CILK1, TPCN2, MSR1, CTSZ, APCDD1L, FAM180A, SIPA1L2, SPOCD1, IER2, MCM4, EFHD1, PLCXD2, MAP3K21, KIF12, NAIF1, COL21A1, CAPN2, CCNJ, NID2, TEDDM1, GPR143, HMOX1, ABCA9, PRMT3, SLC67A1, SEMA6D, PABIR2, CHST10, KCP, SLC5A7, PLA2G2C, FAM169A, CDKL1, ASAP3, ZNF629, NPTXR, SLC8A3, SLC7A2, TAF4B, TMEM129, WDHD1, ABCB8, STAB1, GUCD1, STAC2, CPB1, CCM2L, TGFBI, ADCY2, CD200, ATMIN, SAT1, TDRD10, GADD45B, MAP2, EMID1, IGF2BP3, IGFBP7, SLC6A17, WNT3, PLPP4, KIT, RAB40B, TNFRSF1A, SLC44A2, RCSD1, MICAL2, SCARA5, CGNL1, PLPPR4, HDAC8, ITM2C, PCNA, SHISA5, ZNF511, GJA3, IL6R, PPFIA3, MID2, OSMR, NDRG1, KLF7, RGS12, BEND2, NR1H4, CD53, ALDH1A3, SRC, JAKMIP2, TPD52L3, BOC, CRISPLD2, CYP4F2, LVRN, CNPY1, SELENOP, SEC14L3, NR5A1, ADAM19, ACSM3, DCTPP1, LHB, CYFIP2, MANEAL, MANEA, S1PR5, BIN1, DIAPH2, CARMIL1, PCED1B, PEAR1, CYP11A1, PPIC, PRLR, CAPRIN2, ACSS3, ZNF251, ERVFRD-1, PKN1, P2RX5, KIF21A, CRTAP, MRPL9, PLAG1, OTOF, DEPTOR, TMEM176A, SEMA3D, THEMIS2, MEOX2, TCOF1, EFS, ADAM23, DOCK4, PAK3, ARHGAP12, TIE1, TYSND1, SLC2A7, STIMATE, LHX4, PIGA, LCN9, ATP8B2, RIMS1, ZFP92, ANKRD1, FLVCR1, REM2, CCDC3, NIPAL1, NRP1, CYP27A1, RHOBTB3, RHPN2, TCF21, EGFLAM, NTM, NUP153, ANXA3, LTBP4, L3MBTL3, SETBP1, AMOTL2, OSGIN1, NPTX1, KCNN4, LMX1B, PNLIPRP3, YRDC, SACK1A, SNTB1, CIMAP2, RFX3, TSPAN12, TECRL, HERC6, GALNT14, TYRO3, SLC24A2, FAM78B, PROKR2, CASP4, HK2, IST1, TRMT2B, PDE6H, INCENP, GAS6, RGMA, FBXO32, EEF2K, SDSL, CLUH, KIF5C, SSPN, KCTD8, DNASE1L3, FASTKD4, ECM2, OAS2, CLEC6A, CATSPER1, PTGFRN, HNMT, SHROOM4, ADGRF4, C1QL4, SLC25A23, ZFP69, GLB1, CYP2R1, PDZD7, TMEM132C, FLACC1, ITPR3, COL5A1, RIMS3, ABCB5, CPAMD8, SAPCD2, NFATC2, RBP1, UCK2, SLC37A2, POU6F1, IL13RA2, BEX1, TIMP3, MME, LMNA, CYP7B1, ACVR2B, NPVF, KCNIP2, RASL12, GALR1, CARD8, ESR2, ZHX2, IBSP, TROAP, SPTLC3, PAX5, FAM13C, IFIH1, ADGRL4, F8, SLC4A3, PDLIM1, BMPER, PDE4C, SQSTM1, MANSC4, NIT2, OPTC, APOL5, BCL11B, FNDC8, MYORG, PKD2, RHOD, SLC41A1, CHST9, WIPF1, AS3MT, ESRRA, TPM2, SGK2, YIPF7, GRIN2A, RTL4, TRPM6, RAP2A, NQO2, UGT2A1, ASL, COL4A4, SACK1B, PER1, ENDOD1, LPAR6, FLVCR2, PRRG1, AKT1S1, CATSPER4, SYNE3, COL5A2, TMEM253, EPS8L1, LRP2, RORB, TOX, IMPA2, PLEKHG3, RRP12, CLCN2, EPHA4, LHX8, NTN4, RAPGEF5, TMEM64, ASMTL, CRLF1, IFNAR1, BLK, MAS1L, USHBP1, VOPP1, SYNE1, DUOX1, SGSM1, SCUBE3, KCTD20, SLC1A3, PWWP3B, SDK2, ENPP6, PARD6B, CENPA, TPP1, THPO, RFX5, EBF1, HS3ST2, TXNIP, FLRT2, PTPRZ1, CAMSAP3, TRIM55, MARCKSL1, PRRX1, BBC3, GAB3, GLT8D2, FRMPD4, LANCL3, BLVRA, STAR, KLF3, UBASH3B, UQCRQ, MEDAG, ZNF157, MROH9, ULK3, SH3BP4, RNF144B, INTS6L, KERA, RAP1GAP2, SH3RF1, GRB14, TAFA3, THY1, TNK1, DOK1, SFXN2, SH3BP2, KLF8, BCL2A1, FOXP4, PALD1, TMEM132E, GPC6, C2CD2, TEX54, LHCGR, PCGF1, SOBP, LHX9, SAMD9L, ABI3BP, FYCO1, TNFSF8, UGT8, AGPAT4, TSPAN14, CCKAR, KMT5C, TCF7L1, CEACAM1, PDCD1LG2, PLCG2, ESRP2, DCHS1, HDHD5, RASSF4, OBSCN, ACTRT1, NOSTRIN, NUDT11, C1QTNF7, ITGAV, CACNB1, SEMA3B, SEMA4F, ZCCHC24, SLC26A5, TET2, IGF1R, TNFSF10, TEAD2, ZNF521, SRD5A2, GIMAP4, GPX8, FGFR1, PAICS, ERLIN1, GHR, SH3GLB2, ALPK2, RDH10, ZEB2, GRXCR1, CERS6, TAF9B, GUCY1B1, SIM1, HS1BP3, GRAMD2A, HIF3A, NUGGC, RTBDN, CRMP1, GNA14, ZFP36L2, C1S, COQ8A, ISLR, USP46, SLC26A3, TMPRSS5, KCNE4, NOS3, MEGF10, CMTM4, F13A1, ADCY5, IFI44, SGIP1, ADRA1A, ECHDC2, TSHZ3, ANO6, IL11RA, SFRP1, MARK4, IL1RAPL2, COL15A1, ZNF81, COL26A1, NEK6, FRMD4B, ABCC11, TLL1, TMTC4, LUM, COMTD1, PLD1, LAMA1, PCOLCE2, PLSCR4, MS4A4A, KCNA2, LY6G5C, STKLD1, ANKS6, WT1, SLC4A2, TBX5, DAB2, DCST1, NRARP, KLHL36, BAALC, SS18L1, COBL, GDF5, RBBP7, HEXD, PDK4, KCNQ5, BANK1, TBC1D8, P2RY1, PHLDB1, DMRTC1, CLN6

Column: 41467_2026_77781_MOESM4_ESM.xlsx-Human-Unnamed_1
Genes (1856): C4orf51, PLPP3, ABI3BP, MNDA, SIGLECL1, ABRACL, CCL21, DYRK4, FRRS1L, OTOG, DHRS9, PAGE2, MB, PLEKHG4, LUM, CP, SLC9B1, CXCL8, CAPN1, FREM2, KLHL35, HLA-C, PLOD1, FSCN1, SERPINB9, DNAI1, SELENOP, TNNT3, H1-8, COL1A2, MT2A, MTCP1, CHSY1, MSC, SLC7A2, DHDDS, CARD10, CERS3, EXO1, BHLHE41, IGF2BP1, GARIN6, CNTFR, BEX1, PRSS37, TEKT5, OLFML2B, EPCIP, SLC31A2, TPM4, REEP1, SPAAR, NUDT10, RGMB, CFAP97D2, SPOCK2, PLAGL1, MCF2, SLAIN1, SUN5, FAM161B, PCP2, GATA4, CEMIP, NUPR1, FCER1G, PRDM16, PAQR9, SERPINE1, SLC35G3, TSPAN19, MYC, SIDT1, ADAT1, MBOAT7, KLK2, SGCA, NXF3, SAMD5, KLK13, C20orf173, SPATA9, IRF1, THBS1, CYP11B1, ZFP36L2, LTBP3, MROH5, GOLGA8K, ATP8B3, WDR72, LY6G5C, CFAP96, LPAR2, PFN3, KRT86, KLK5, SPMIP6, TFEC, PPP1R15A, SEPTIN14, TGFA, FOSL2, ACTRT2, CD320, ACMSD, BRSK2, PLA2G2A, DZIP1L, TIGD4, JUN, ADAM23, BMPR1B, SAMD1, TAF7L, MIEF2, PPP1R27, LAMP3, SLC2A4, BOC, EME1, CST9L, GRB7, ADAM7, DNAAF3, NANOS3, HOPX, PHLDA3, CDHR2, CPEB1, FSCN3, RBMS3, CCIN, CITED1, TTN, CD55, TMEM89, CTCFL, CPA5, RGS17, DNAJB8, CD14, TMEM176A, PHF2, SPP1, PPP1R18, FICD, PRM3, FTL, SUSD5, TCEAL2, TIMP3, CDIPT, VIM, CIB4, BACE2, KEL, FBXO39, TREML2, MTARC2, SLCO6A1, CADM4, ZSWIM2, TESMIN, KCNK13, LAMA4, H4C5, PDILT, RBMX2, C1orf87, IGFN1, CABS1, CCDC179, ADAMTS5, IGFL4, GOLGA6L24, GADD45G, FGF7, TBC1D3B, TBC1D8B, FLACC1, KLF2, FAM199X, HDAC11, TMEM26, VWA5B1, TMBIM1, SOWAHC, SFRP4, CCL19, SPEF1, HTRA1, C22orf15, MDFI, SELENBP1, TBX20, SPATA12, HK3, SERPINE2, PDC, APOE, CDK20, TUBB4A, TMSB4X, HLA-DPB1, H2AC6, ZNF99, OTUB2, NLRP11, ADGRA2, DCAF8L2, DUSP13B, LAIR1, TMEM95, ABO, SLC35G6, SERPINB1, FOS, SOFU1, PWWP2B, C1R, ASB15, SH3TC2, TTLL8, JUNB, COL17A1, HIC1, SPAG4, ZBTB16, CCDC182, EMB, KLF3, CCDC184, NFKBIA, TMEM98, PHOSPHO1, NUTM1, ART5, TGM7, ACKR3, BMP8A, EPHA1, VTCN1, ZNF683, LIN28A, SPATA31J1, PP2D1, COL4A2, MT1E, CHRNE, RHOB, EME2, IFIT3, HSPB1, GINS3, PHF24, IGFBP4, HS6ST3, SLC25A6, TCEAL3, PPFIBP1, KLK12, TNNI3, FAM24A, NETO1, CHRNA5, NEU3, NOS3, ABCB11, CAPN5, CFAP46, KCTD11, GARIN2, TSPO, TP53TG3D, PLAC9, RGS10, GOLGA8T, CCT8L2, SEMA6D, SIRT2, HAS2, ARHGDIB, TYROBP, UGT3A1, WNT5A, SEMA3D, OLFML3, FKBP9, CD34, FAXC, ACSL4, AK3, TREH, BBC3, RNF151, CRYAB, LYZL4, SPMIP9, AMH, MAT1A, WDFY4, PTGR3, RAD54L, FAM133A, PKMYT1, NPIPB15, TRMT9B, DNAI2, CNBD1, C3orf22, WFDC2, SLC17A1, TUBB1, DDIT4, BCL10, CLUH, GPC5, FAM111A, TMEM212, HPCA, CATSPERG, RDH11, C1orf105, PAX2, KCNH2, MMD, FRMPD1, MROH9, THBS2, VWA1, EHD2, FBXO43, RBM38, SLC7A5, RPL18A, PQBP1, CREB3L1, LRP1, JCAD, NBPF26, MSL3B, VEGFA, CCDC85C, TBX22, CLGN, COL20A1, GOLGA6A, MAP1A, WIPI1, CCDC27, DUSP10, SLC46A3, FFAR4, DLX6, PMP22, GOLGA8J, CLIC1, LRATD1, DCST2, IMPDH2, RNASE3, C3orf18, SOCS2, ALDH1A3, CIMAP1C, MLLT11, C4orf17, TSPAN16, ZNF85, HSFX4, COL6A1, TM4SF18, APOL3, CELSR2, RBM45, SLC22A16, ART4, PSMB8, MSMP, ZC3H11B, SPATA31F1, KCNE2, TAB3, CTSA, ITGA5, NMBR, CAPN11, RUNX1T1, SAMD13, MSH4, MIEF1, F3, HSPB7, TSLP, AKT1, CD151, CSDC2, LSMEM2, MATCAP1, BEGAIN, PSEN2, CCND2, FAM221B, ZNF585B, MROH2B, SPANXB1, TSC22D3, C2orf92, MEX3D, CFH, PHETA2, FSHR, GK3, STOM, TRIM25, H2BC21, RASEF, CCDC9, COLEC11, CAVIN1, MAPK3, UTF1, RASSF4, ADD2, PSMA8, CXCR4, MUSK, SLPI, NT5DC4, SCARA3, C1orf185, MPIG6B, SMTN, LINGO1, CD248, IL6, TRIM47, CAV1, SPATA25, TNS2, PRDM6, TFPI, PPP1R17, NPIPB2, NBPF3, TSPEAR, TSKU, STAB1, YPEL4, CIMAP1D, CFAP95, ZC3H12A, SLC25A41, MAOB, RMDN2, ZNF668, GBP1, FSTL3, SMAD9, FBXO31, ABRA, OGN, EPHA4, TEKT2, MMP16, PELI2, HEXIM1, WDR55, SPACA4, PROK2, SPMIP10, EGFL7, TSC22D4, G6PD, ISLR2, SLC29A1, GADD45B, ESS2, WFDC1, ABCA9, CYGB, PLA2G4A, ACKR1, CIMAP1B, FHOD3, TSSK3, TMPRSS6, OPLAH, AEBP1, C5orf52, EGR1, KRT15, ADAMTSL4, APOD, CSNK2A2IP, CD37, PTGFR, GDPD4, GPC2, MST1R, CBR1, FBN1, SOX9, TMEM31, SPATA31G1, GRM3, IGF1, DTX1, PLCD1, SPATA31C1, CCDC70, NUDT11, S100A6, GNAI1, RGL4, CLEC12B, TMEM270, RHOXF1, PPP1R11, STING1, C22orf42, SPMIP1, GOLGA6D, TBC1D3I, UCP3, AKR1C2, MOV10, INHBB, CSTL1, EFCAB11, GATM, SLC25A35, BRINP3, ARHGAP22, CCDC175, CYP1B1, NR4A2, RAB34, MT1A, GSDMD, CDRT15L2, DMRTC2, ISYNA1, KLHL15, PTCH1, C8orf48, TRIB2, POTEF, NOX5, TNP2, HERPUD1, SPOCD1, NGFR, ACP4, TBC1D28, ZFP42, LRRC72, TSSK6, RNASE1, EBF3, FAM187B, ECRG4, TMEM191C, RTP5, SORL1, NPIPB6, MOCS3, PSMC3IP, GCNT2, NDRG4, SLC15A5, KIFC1, CDKN2A, FBRSL1, SLC6A6, F10, BEND4, PEG10, IRGM, CCDC159, ZNF440, TCEAL9, PI16, MMP2, ZNF117, XKR3, CILP2, ITM2A, CTAGE1, KIF1C, MT-ATP6, S100A16, ECM2, DDX53, GOLGA8H, LCNL1, IGFBPL1, ATP6AP1, RASL12, GSTO2, PTCH2, HLA-DRA, MLXIPL, TMEM243, BMP6, CCDC185, IGFBP7, AK4, SPANXC, C13orf46, PLPP2, SRY, ZMYM3, RNF152, GSN, PTGIS, EMP3, KLK6, HOXD3, RHOBTB2, PFKFB2, ORM2, GCSAML, CCL18, GALNT5, RFX4, CA12, ANKRD18A, DISP3, ITM2B, AHNAK2, GFI1B, GSTA1, POTEA, MYH4, SPANXN3, PROX1, MAPK15, CNKSR2, TEX52, RTL9, FAM78B, KCNU1, ADGRG6, MT-ND3, WNT2, SOCS1, PTMS, GLRX2, NPFFR2, C1RL, ADCYAP1, PLSCR4, APOL6, IGSF9, CHI3L2, PEAR1, ELN, C9orf50, MMP15, RPL10, CTDSP1, ZBTB39, PLK2, LAMC3, CYBA, POM121L12, FCRL5, CCDC112, IFI16, SPATA31E1, MAFB, DNMT3B, CRB2, HORMAD2, DEXI, HIP1R, CFAP97D1, ARRDC5, CNOT12, PLSCR1, GCC1, HOATZ, IRGC, APOA1, VAMP5, CLEC2B, LARGE2, MEX3B, MEOX2, BLVRB, GNB1L, ZFPM1, OR7E24, C5AR2, TEKTIP1, TEX53, REG3G, ITGAV, SNAP25, LPAR1, SERPINB11, RAB11FIP1, SPATA31H1, SPATA31F3, NQO1, STEAP4, GOT1L1, SLC40A1, TRIM17, CACNB4, PWWP3B, S100A8, NRCAM, TIGD1, KLF8, MXRA8, DPT, ADGRG1, C1QB, TESK1, C1QC, ONECUT1, EGR3, TNFSF14, SPMIP7, VIPR1, SAT2, ID3, SMIM1, CDC42EP1, C9orf57, ZNF705G, CNIH2, SLC1A3, PDK4, TSBP1, WNK3, FAM209A, SRRM5, ETS1, MTMR1, CTSK, FAM209B, TRPC3, LNP1, PRND, TMEM139, SPATA32, AKAP1, SLC26A8, OSBPL3, SPARCL1, CDCA7L, SGCE, ENG, CACNA2D2, CLIC2, ADAMTS1, TXNIP, VEGFB, SSUH2, PDLIM3, CNN3, SPO11, NPB, PRB2, KBTBD7, BCL11B, ZNF543, MIMS2, GNB4, PLEKHF1, ANKRD30B, TBATA, SMIM3, LYSMD2, MX1, NRK, ALDH3B1, SPMAP2L, FKBP10, WFDC10B, ZCCHC13, BTNL8, CA10, POTEB3, TMEM63C, OOSP2, IRAK3, ADAM28, ZNF775, TTYH1, AP1S2, LGR4, SFRP1, C16orf78, MAGEH1, GPRC5B, KRT13, TNFRSF1A, PRR27, MYL9, AKR1C3, LYZL1, SCN7A, SPMIP2, H1-2, SLC6A8, LYLDT1, HNMT, PDZRN4, PRSS58, OR2C3, ADAM2, TSPAN15, GUF1, PCDHB5, HMGN4, NFIB, CCP110, POU2AF3, SERPINH1, NXNL2, FUCA2, EMP1, ERG, MT1M, NR2F2, POTEC, FAM241B, RNF113B, TXNDC2, CD200, C14orf39, IQCF1, FGFR1, CCDC196, FGL1, RBP5, GPR183, ADORA1, ITGB8, DPYSL2, CRTAP, GSTM5, EXD1, STRBP, TGFB1I1, BZW2, DEFB119, ERICH6B, TPM2, C8orf90, WT1, PPIB, TERB1, MFAP2, LSP1, NRP1, E2F6, ST14, FSCB, SCN9A, PPP1R1C, AK1, KIAA1549, ZBTB18, DCBLD2, MAGED1, TRIM11, CBY2, C1orf94, P2RX3, SLC29A4, PRPS2, IL32, ARSA, EFCC1, AKAP4, LTBP4, LRRC39, TSHZ1, NR0B1, CHGA, SDC3, C1orf167, ART3, B3GNT2, GTSF1L, CIB2, OAT, ST3GAL5, CATSPERH, FRAT1, CCDC197, ABCC9, CGNL1, IGFBP5, FRAT2, GDPD3, KITLG, CHRNA7, GALNT18, CDH11, MMP14, CKAP4, ANGPTL4, CFAP44, ABCA6, CIMIP7, CCDC33, FATE1, DNAJB13, CD44, HHIP, IFI35, INTS6L, IDO2, MEDAG, ANKRD30BL, TMEM37, FOXG1, CCDC187, LMNTD2, P2RY14, SLC52A3, SCP2D1, TERB2, POTEG, CD74, DHRS3, SNED1, TRPC5OS, BPIFB1, ZNF479, SEPTIN4, HTRA3, C11orf42, CNN1, NIBAN2, PCDHB2, ADIRF, LRIG3, MAGEB2, CITED2, CSF1, GSTA4, CEBPB, CDKN1C, PARP15, BEX4, TOPORS, ARAP1, RDH8, SPATA22, PIWIL1, UBASH3B, SPAG8, JUP, MAP1B, FAM3B, PCYOX1, C8orf89, KCP, NKIRAS2, CAGE1, ADAM29, CD63, CXorf65, LOXL1, PTCHD1, POLR3G, PGF, SCML4, ITGA9, ODF4, ST6GAL2, CLEC20A, CSF3, COMP, DEFB123, CYBRD1, ATP1A4, NPIPB8, PECAM1, FHL2, PCDH18, SPANXD, DRC11L, AADAT, IRF2, PTPRZ1, CCN1, BHLHE40, PODN, SCIN, COL1A1, TRABD2B, PCOLCE2, ADM, ZFP36, SLC44A5, DDI1, NFILZ, ITGA2B, GOLGA6L10, GOLGA6L22, SEMA7A, GOLGA8N, PRR30, IHO1, TKTL2, CCDC68, KDM1B, TNC, TMEM191B, PAIP2B, TENT5C, UBE2L5, EVX2, SPMIP3, GABBR2, TCEAL4, H2AC1, ZNF275, PRPS1L1, DDX60L, MEIS1, C22orf31, PLP1, ID4, OSR2, GYPC, NPIPB4, CCN2, TTLL2, HTR2A, TRIM55, SERPINF1, TDRD15, MBD3L1, ERVW-1, SLC43A1, GOLGA8G, SPTLC3, ALDH1L2, CITED4, NR2F1, SOCS3, GATA5, POPDC3, GSTT4, MXD3, TMPRSS2, SMIM10, GALR1, CRISPLD1, KLF17, PARP14, IQCF6, ZBTB1, COL7A1, ZBTB47, KCTD19, TSPAN17, ADAM11, HS6ST1, BOLL, LYZL2, CHPF, CCDC88B, TPSB2, TEDC2, FRMPD2, DUSP1, TMEM130, MT-ND5, HSD17B10, VCAN, CFAP126, ISLR, MAGEA4, MGAT3, WIPF3, HLA-DQB1, ADRA1A, TAC4, SPMIP5, BMP8B, SYT7, CBLL2, ARHGAP40, LHX9, GPR173, C1S, IZUMO3, SLC44A3, COL6A3, PTPRF, CLSTN3, OSR1, CD163, RGS1, CXCL12, TCEAL8, PANX1, TSPAN4, DDR2, ZSCAN20, HSPA2, PROK1, FIGN, ADGRL4, TUBB, TNS1, LHX6, GPX8, ACTL7B, ZDHHC11, CIMIP2C, ZNF618, SRC, MYBL1, NCR3LG1, PLCXD2, SPON2, SMOC1, SPATA31D4, ZNF491, PTPN7, ANKRD30A, PKD1, SLC25A44, SLIT1, ZNF239, SAMSN1, HLA-B, ST6GALNAC2, NMU, DLK1, CSRNP1, ADA, TRIM71, CCDC89, SDC4, OAZ3, SMOC2, NDNF, KRTDAP, PAPSS2, SRPX, CTAGE9, SSPN, DES, PRSS54, TIPE3, GBX1, OPN5, MT1G, CYP19A1, CDC42EP4, TUBA4A, TMEM202, IFITM2, IFI44L, SRPX2, TSPAN1, CAPZA3, NFKB2, TCEAL5, SFXN3, ANKDD1A, S100A4, TMEM190, UGDH, AGPAT4, OR2F2, MRO, NRP2, MAP3K21, PNMA3, PTK7, SLC22A31, C5orf46, TEX29, PSME1, NKX6-1, SELENOV, HCAR2, FDXR, LMOD1, MFAP5, TRIM29, APOL2, FAM170B, P3R3URF-PIK3R3, KIF2B, PAK3, MYO7A, C1QTNF1, C6orf58, IQCF2, NR1D1, LGALS1, MAF, OR5V1, IGDCC4, SUSD3, RALGDS, C10orf120, OR2H1, RAD51AP2, LDHAL6B, TRDN, C6orf118, CD48, PDGFRL, NKX3-1, AGPAT2, APOL1, CDCA3, GPR18, HMGCLL1, ANKRD20A1, FBLN5, CYLC2, CLDN5, GRAMD2B, CXCL2, CST8, IGFBP3, FTMT, RTL8C, KLHL11, LY6E, STPG3, CCDC116, FLI1, COL4A1, POTEI, TMEM275, MAGEA3, RAD9B, ACTL9, TP53TG5, SLC12A7, SMAD3, SYNGR4, ERICH3, NBPF20, TNFRSF14, FLRT2, KLHL42, IL21R, MAP4K1, IL33, ESX1, TEKTL1, OR11A1, LGALS3, SYNE3, CD82, PCBP4, ARHGEF39, TCN2, CYP26B1, AZIN2, GP9, INSL3, GLIS1, PAH, SPDYE10, CA2, CEBPD, MFSD2A, FAM50A, ACKR5, LHX2, SERPING1, POU2AF1, DPEP2NB, S1PR5, PLAAT4, USP50, SPRY1, HLF, CD163L1, DNAJC5G, ADAM18, PLA2G5, TRIP10, STARD3, PPM1M, MN1, ERLN, PSMB9, PTPN22, POU2AF2, KIAA1549L, CA13, JAKMIP3, EIF5AL1, PHETA1, LRRC14, HES4, AQP3, MLLT3, SDCBP, SEPTIN5, RAMP3, GPT2, CCDC80, LGALS3BP, SERPINA5, ADAMTS9, CBY3, TYMS, PLEKHG3, COL11A2, RUNX3, CFAP119, CTSB, C12orf42, ETS2, INHBA, LRRTM3, ANKRD62, BRINP2, SLC24A5, GPAM, HMGCS2, HYAL4, FNDC5, CA9, MAFG, GAB3, C3orf52, EMILIN1, PASD1, SLC11A1, ELOVL7, PPP2R2B, ASB2, VCAM1, TMEM121B, S100A13, MYBPC3, CCDC188, CRISPLD2, ATP1B1, BCL2L2-PABPN1, CPNE7, TEX35, TMEM150A, LAMB1, ST3GAL1, SEMA6C, TGFB2, CFAP58, COX6B2, A4GALT, FN1, GLB1L, SI, LRFN2, HEMGN, KIF19, DMRTA2, ILDR2, CCER1, TIPE1, REN, CCDC38, JAG1, TEX54, AOX1, TRIM52, TMEM144, CASQ2, TEX51, SHOX2, PFKL, GARIN3, GORASP1, GEM, THAP2, SH2D6, MFAP4, DRICH1, IFI27, SLC67A1, RHOU, TSSK4, CCN6, C8orf74, CDK1, TAX1BP3, FANCB, PKDCC, FSD1, CTSC, TEX44, C4orf46, CCNP, ZYG11A, PCED1A, SLC38A2, HCLS1, PGRMC1, FAS, ASGR1, PRRX1, SPDYE18, PCOLCE, C1QA, CDK2AP1, SLC41A1, ACSBG1, GLTP, KCNN2, CATSPER4, CDKN1A, NOL4, SMIM10L1, TAP1, TRMT2A, STMN2, LMX1A, ARMCX3, CBX6, EVX1, SCARA5, PLXND1, CEACAM6, LAPTM5, ADIG, CFD, MT-CYB, GSTP1, SLC2A3, P3H3, ANGPTL2, TWIST2, PDE6A, GARIN4, ZNF708, ASPNAT, INO80E, LAMB2, INF2, MCUR1, ZBTB32, MFGE8, CDO1, PDGFRB, LMO1, PRR7, MYO15A, SPANXN5, TFR2, KLHL10, UBE2L6, ANKRD53, RGSL1, CNTD1, CPNE5, FAIM2, ADTRP, BTG2, BST2, RABGGTA, CIMAP2, C7, CDC20B, TULP2, HSPA1L, DCN, SIRPG, C1orf174, MT-ND4L, RCN3, TCEAL6, KLHL13, TP53I11, PRSS55, TMEM54, ATXN3L, VASH1, TXN, SOX18, KIF21B, BMPER, MTMR4, SYPL2, TOGARAM2, ZMYND15, SEPTIN6, NEBL, NPW, VSIG1, BUB1B, THY1, PSTK, MAGED2, KCNMB1, SAT1, IQCM, ANKRD9, TP53INP2, CXorf66, TMCO5A, MORN3, GAGE12H, RGS14, LY6H, SPAM1, SPSB1, HMGN5, PARM1, RUNDC3A, ENTREP1, SLC35G5, PLN, DCDC2C, NNAT, HOXC4, TGFBR2, ZNF555, TRIM56, GOLGA6L2, MPC1L, ZNF749, RASD1, INPP5E, LRRN1, THEMIS2, CCDC141, IL4R, ZNF475, BCHE, KRT72, PIF1, NPC1L1, LY86, CIMIP4, XAF1, SLC26A7, TOX, FLNA, PFKFB4, SSX3, ATP8B2, SMIM22, HLA-DRB1, KIAA1210, LIN7B, CORO2A, ARL8A, MTMR11, KCTD12, MOB3B, DUSP21, RNF175, PLCB4, LRP8, CYB561A3, COL3A1, MYOM3, TPSAB1, TAGLN, ACTA2, PYGO1, ANXA1, ZMAT1, BTNL9, MT-ND1, TRIM8, MGP, DNAJB7, LYZL6, PAFAH1B3, SRGN, CERKL, CLEC5A, SPATA19, PAK6, TSSK2, TEX26, IFI6, AOC2, PLPPR5, TYRO3, ASTE1, ADAM33, BUB1, HLA-DPA1, RARRES2, COL9A3, TMEM176B, TKT, SH3BGRL3, MEIS3, GPR37, FAM20C, ID2, DAW1, TNFAIP3, CYB5R1, GASK1B, DAAM2, AARD, MST1, GSTA2, CATSPER1, BIRC3, PLPP6, GAS2L3, TXNDC8, HSF4, IL5, HES1, CCL2, PRSS51, IER3, TM4SF1, CYLC1, LITAFD, HCN4, ANKS6, OSMR, MUC12, CCL20, TBC1D21, HSD3B7, HORMAD1, LRRD1, B4GALT6, FGFR2, IZUMO1, RIIAD1, DPEP1, MVK, STAR, GPNMB, SPINK13, NFKBIB, SLC36A3, CBX2, ABCD1, TRIM54, NEURL1B, COX7A1, TRIM38, SCD, SPZ1, EGFR, VN1R2, IGFBP6, TIMP1, NNMT, TYMP, TLR3, ZYX, NTN5, FNDC8, COL6A2, SLC7A1, FBLIM1, SPMIP8, LRRC19, GMNC, GOLGA6L6, TRIP6, TF, NDST1, SACK1C, LOXHD1, TRIM42, B2M, PID1, SLC22A3, IFITM3, GAMT, LRTM3, EPHX1, PABIR2, VASN, NEFH, KRT23, LYPD6, ENPP2, DUSP5, ARX, TSGA13, FSTL1, SPMAP2, INHA, P2RX1, MTM1, NDRG2, AHSG, LRRC71, ZNF454, HPGD, WDR97, BANF2, ELK1, DPYSL3, TMEM145, PLEKHG4B, REM2, PPIC, CA8, CAMP, PDGFRA, APOC1, CMTM3, WTIP, C11orf16, GJA1, SCRG1, ZNF679, RGPD4, PRSS56, ZNF711, MITF, LIPJ, FCGRT, TBX1, PKIA, PLTP, COL5A2, AKAP3, STAT4, MGAT4D, CLU, DHH, C7orf57, PDPN, FIMP1, THBD, CUL9, SGIP1, ANXA10, MMP3, SELENOM, MAMLD1, SLCO1C1, FBXO15, SPATA31D3, CCDC8, PTX3, BAHCC1, PPIL3, WDR91, SCRT1, KLHL4, CDH7, FGF10, HCAR1, SPPL2C, CASP4, POTEJ, PRELP, OSTN, CBARP, CLXN, DEPP1, BGN, ABHD16B, GPX3, ABHD4, ACE2, FAM222A, CILP, ENTPD2, TMEM59L, BRWD3, SIAH2, TCF21, HIGD1B, UCHL1, FAM149A, SYNPO, ETV2, RARRES1, MMEL1, TEX48, CD19, KIT, SEC14L6, GAS6, NOXO1, HHLA2, NAMPT, CDRT15, KISS1, SMIM23, CCN5, CD300LG, DEPDC1, CDK16, ACTN1, SNAI2, SLC6A16, CAT, DTHD1, VASH2, GPC1, CHST3, ALLC, SNAP91, NDN, STMN3, JAK3, RANBP3L, TMEM47, ABCC12, POTEH, OR4N2, L1TD1, HMGA1, NBL1, STEAP2, PLCD3, GPSM1, ANXA5, C18orf63, GLRX, PLCZ1, PIK3R1, KCNIP2, COL15A1, MPP2, SLC5A8, TRMT5, PNCK, IQCF3, SLC38A7, CBR3, DHRS13, GLIPR1L2, NXT2, C11orf97, RHBG, CELF3, MAP3K8, AJM1, CIMIP2A, TMEM215, ETNK2, ITM2C, ARMCX1, MBOAT2
